Paper: PMC9650804
Gene lists read by software from the paper's tables and supplementary files (Rummagene). Names were converted to human gene symbols, whatever the organism studied; row order is not kept.

Column: 12885_2022_10259_MOESM9_ESM.docx-0-Factors
Caption: MAPK8IP2 and MAPK8IP3 were significantly associated with the progression-free interval of PCa patients (Table S**4**)  Additional file 9 Table S4. Univariate and multivariate Cox regression analyses of MAPK8IP2 and its partners genes predict progression-free interval in PCa
Genes (5): MAPK8IP1 MAPK8IP2 MAP2K7 MAP3K11 MAPK8IP3

Column: 12885_2022_10259_MOESM6_ESM.xlsx-Sheet1-Unnamed_1
Caption: Additional file 6 Table S1. Browse interactions in tabular form
Genes (9): MAPK9 MAPK8IP1 MAP3K11 MAPK8 FGF12 MAP2K7 LRP8 MAPK8IP3 MAPK10
